Gene lists read by software from the paper's tables and supplementary files (Rummagene). Names were converted to human gene symbols, whatever the organism studied; row order is not kept.

Genes (23): IL3 IFNA5 BMP6 TNFSF4 GDF2 IL17B CNTF PDGFA INHBA TNFSF8 BMP3 IL27 TGFB1 THPO VEGFD IL1RN IL17A IL23A BMP4 CSF1 IL4 TNFSF14 IL22
Column: mSphere.00121-17.nxml--Gene_target
Caption: upregulated in melioidosis patients compared to their expression in other bacterial sepsis infection cases (**Table 2**)  Cytokines showing significant differential gene expression in PBMCs of melioidosis patients compared to their expression in other sepsis casesaIL-3IL-4IL-16IL-17AIL-17BIL-1RNIL-22IL-23AIL-24IL-27INFA1INFA5INFB1TNFSF4TNFSF8TNFSF14BMP3BMP4BMP6GDF2INHBATGFB1PDGFATHPOCNTFCSF1FIGF

Paper: PMC5397567
